Paper: PMC9044636
Gene lists read by software from the paper's tables and supplementary files (Rummagene). Names were converted to human gene symbols, whatever the organism studied; row order is not kept.

Column: 13023_2022_2326_MOESM1_ESM.docx-0-Family_ID; 13023_2022_2326_MOESM1_ESM.docx-6-Family_ID
Caption: Patient IDs were assigned anonymously for families, patients and asymptomatic members. We enrolled 3**1**  Additional file 1: Supplementary tables
Genes (10): F12, F10, F3, F11, F5, F7, F9, F2, F8, ATP5PF

Column: 13023_2022_2326_MOESM1_ESM.docx-1-Family_ID
Caption: Patient IDs were assigned anonymously for families, patients and asymptomatic members. We enrolled 3**1**  Additional file 1: Supplementary tables
Genes (8): F10, F9, F5, F7, F2, F3, ATP5PF, F8

Column: 13023_2022_2326_MOESM1_ESM.docx-21-Family_ID
Caption: Patient IDs were assigned anonymously for families, patients and asymptomatic members. We enrolled 3**1**  Additional file 1: Supplementary tables
Genes (9): F12, F5, ATP5PF, F3, F10, F2, F7, F11, F8
